Paper: PMC3821734
Source: Rummagene, which extracts columns of genes from supplementary tables. Genes are given as human symbols even where the study used another organism, and not in the table's order.

Column: v1.xml-Table_1-Gene_Affected
Genes (8): WNK1, SCN9A, ATP1A2, NGF, SCN1A, CACNA1A, ELP1, NTRK1
